Paper: PMC10354173
Source: Rummagene, which extracts columns of genes from supplementary tables. Genes are given as human symbols even where the study used another organism, and not in the table's order.

Column: 10875_2023_Article_1483.pdf-5-Unnamed_0
Genes (5): JAK1, JAK2, JAK3, STAT6, TYK2
